Paper: PMC7202060 (part 1 of 3)
Source: Rummagene, which extracts columns of genes from supplementary tables. Genes are given as human symbols even where the study used another organism, and not in the table's order.

Column: EMBR-21-e49248-s003.xlsx-dif_expression_N_vs_87y-Ensembl_gene_ID
Caption: efficiency (Fig 3A–D). Moreover, targeted transcriptomic analysis (see methods section; Fig 3E and F; **Dataset EV1**)  Dataset EV1  Click here for additional data file
Genes (2389): A2M, AAK1, AARD, ABCA1, ABCA3, ABCA6, ABCA9, ABCC3, ABCC4, ABI3BP, ABLIM1, ABTB2, ACAN, ACAP1, ACBD4, ACOT11, ACOX2, ACP5, ACP6, ACSS1, ACTC1, ACTG2, ACTRT3, ACVR1C, ACVRL1, ADAM11, ADAM19, ADAM23, ADAM33, ADAMTS1, ADAMTS12, ADAMTS15, ADAMTS2, ADAMTS4, ADAMTS5, ADAMTS7, ADAMTSL1, ADAP1, ADCY3, ADCY7, ADCY9, ADD2, ADGRA2, ADGRB2, ADGRD1, ADGRG1, ADGRG6, ADGRL2, ADGRL4, ADORA2B, ADPRHL1, ADRA1D, ADRA2C, ADRB2, AEBP1, AFAP1, AFAP1L1, AFF2, AGAP5, AGPAT5, AGRN, AGTR1, AIF1L, AK2, AK3, AK5, AKAP12, AKR1C3, ALDH1A1, ALDH1A3, ALDH1L2, ALDH2, ALDH4A1, ALDH5A1, ALDOC, ALKBH2, ALOX12, ALOXE3, ALPL, ALX3, ALX4, AMMECR1, AMT, AMY2B, ANGPT1, ANGPTL2, ANGPTL4, ANGPTL5, ANK1, ANKH, ANKRD1, ANKRD18A, ANKRD33B, ANKRD6, ANKRD9, ANLN, ANP32B, ANTXR2, ANXA2, ANXA3, ANXA8, ANXA8L1, AOX1, AP1G2, AP3B2, AP3M2, APBA2, APBB1IP, APCDD1, APCDD1L, APOA4, APOB, APOBEC3B, APOBR, APOC1, APOE, APOL1, APOL2, AQP1, AQP3, AR, ARAP3, ARFGEF3, ARG2, ARHGAP22, ARHGAP24, ARHGAP26, ARHGAP28, ARHGAP6, ARHGDIB, ARHGEF28, ARHGEF39, ARHGEF4, ARHGEF5, ARID5A, ARID5B, ARL15, ARL4C, ARL6IP1, ARL9, ARMC9, ARMH4, ARRB2, ARRDC2, ARSL, ART5, ASAP2, ASB5, ASIC1, ASNS, ASPHD1, ASS1, ATG16L2, ATM, ATOH8, ATOSB, ATP1A3, ATP1B1, ATP1B2, ATP6V0A2, ATP6V0A4, ATP6V0E2, ATP6V1F, ATP8A1, ATXN1, ATXN7L2, AUTS2, AXL, AZIN1, B3GAT3, B4GALNT3, B4GALNT4, B4GALT7, B9D1, BAALC, BAIAP3, BAMBI, BASP1, BATF3, BAZ2A, BBIP1, BBS7, BCAM, BCAT1, BCAT2, BCL2L1, BCL3, BCL9, BCL9L, BDH1, BDKRB1, BDKRB2, BEX1, BEX2, BEX4, BGN, BHLHE41, BHMT2, BICC1, BIRC2, BIRC3, BLID, BLTP3A, BMF, BMP2, BMP3, BMP4, BMP6, BMPER, BNC1, BNC2, BRD3, BRI3, BRSK2, BRWD3, BST1, BST2, BTG2, BTN3A1, BTN3A2, C11orf87, C17orf107, C17orf58, C1QTNF1, C1QTNF2, C1QTNF3, C1QTNF6, C1R, C1RL, C1orf115, C1orf159, C1orf198, C1orf226, C1orf52, C1orf54, C3, C3orf70, C6orf132, C6orf141, CA11, CA12, CA13, CA5B, CABLES1, CACNA1H, CACNB3, CACNG7, CADM1, CADPS2, CALB2, CALML4, CALR, CAMK1D, CAMK2N1, CAMKK1, CAMSAP3, CAND2, CANX, CARD11, CARD16, CARD6, CARD9, CARMIL2, CASKIN2, CASP10, CASS4, CAV1, CAV2, CBLB, CBR3, CBX2, CBX6, CCDC107, CCDC112, CCDC134, CCDC136, CCDC137, CCDC144A, CCDC152, CCDC183, CCDC28B, CCDC74B, CCDC8, CCDC80, CCDC85B, CCDC85C, CCDC90B, CCL26, CCL5, CCN1, CCN2, CCN4, CCN5, CCNB2, CCND1, CCND2, CCND3, CCNL1, CCNL2, CCZ1B, CD163, CD163L1, CD226, CD300C, CD302, CD4, CD46, CD52, CD55, CD59, CD68, CD7, CD79B, CD82, CD9, CDC25B, CDC42EP4, CDCP1, CDH15, CDH18, CDH2, CDH6, CDH8, CDK11A, CDK14, CDK18, CDK3, CDK6, CDKN1A, CDKN2A, CDKN2C, CDO1, CDON, CEBPB, CEBPD, CELF2, CELSR1, CELSR2, CELSR3, CEMIP2, CEND1, CENPA, CENPE, CENPF, CENPV, CEP126, CEP70, CERCAM, CERS4, CES3, CFAP299, CFI, CGB5, CHAC1, CHI3L2, CHKB, CHML, CHMP4C, CHMP5, CHPT1, CHRDL1, CHRM2, CHRNA1, CHRNE, CHST1, CHST10, CHST11, CHST15, CHST3, CHST7, CHST8, CHSY1, CHURC1, CIB2, CKB, CKLF, CKS2, CLDN1, CLDN11, CLEC14A, CLEC2B, CLGN, CLIC2, CLIC3, CLIC6, CLMP, CLN5, CLN8, CLSTN3, CMYA5, CNGA3, CNIH3, CNKSR1, CNKSR3, CNN1, CNNM2, CNNM3, CNST, CNTF, CNTN3, CNTNAP1, CNTRL, COBLL1, COL10A1, COL11A1, COL13A1, COL18A1, COL26A1, COL27A1, COL4A1, COL4A2, COL4A5, COL4A6, COL5A3, COL6A3, COL6A6, COL7A1, COL8A1, COLEC12, COLGALT2, COMMD5, COMP, COPRS, COPZ2, COQ8B, CORIN, CORO1A, CORO2A, CORO6, COX6B2, COX7A1, CPA4, CPE, CPEB1, CPEB2, CPED1, CPM, CPNE2, CPNE8, CPT1B, CPXM1, CPZ, CRACR2A, CREB3L1, CREB3L4, CREBZF, CREG1, CRIP1, CRIP2, CRISPLD1, CRLF1, CRYAB, CRYZ, CSDC2, CSMD2, CSPG4, CSRNP3, CST6, CTDSPL, CTHRC1, CTNNAL1, CTSC, CTSH, CUBN, CUL4B, CXADR, CXCL14, CXCL16, CXCL2, CXCL3, CXCL8, CYB561D2, CYB5R2, CYGB, CYLD, CYP11A1, CYP1A1, CYP1B1, CYP26B1, CYP27A1, CYP27C1, CYP2R1, CYP2S1, CYP4V2, CYRIA, CYRIB, CYTL1, DAAM2, DAB2, DAB2IP, DAND5, DAPK1, DBNDD1, DBNDD2, DCAF6, DCBLD2, DCK, DCLK1, DCLK2, DCPS, DCUN1D3, DDAH1, DDIT4, DDX11, DDX60L, DEF6, DENND2A, DENND2B, DENND3, DENND5B, DEPDC7, DEPP1, DEPTOR, DGAT2, DGCR2, DGKA, DGKB, DGKI, DHRS3, DIO2, DIP2B, DIPK1B, DIPK2A, DISP1, DISP2, DKK2, DLGAP5, DLK2, DLL3, DLX1, DLX2, DLX3, DMKN, DMTN, DNAAF11, DNAAF3, DNAJB2, DNAJC22, DNAJC9, DNALI1, DND1, DOCK11, DOCK4, DOK5, DOK6, DOK7, DPH3, DPP4, DPT, DPYD, DPYSL2, DPYSL4, DRC11, DRC12, DRP2, DSG2, DST, DTNB, DTX3, DTX4, DUOX1, DUSP14, DUSP18, DUSP2, DUSP23, DUSP3, DYNC1I1, DYNLT3, E2F5, EBF1, EBF2, EBF3, EBF4, ECD, ECE1, ECE2, ECHDC3, ECM1, EDEM3, EDIL3, EDN1, EDNRA, EEF1A2, EEIG1, EEPD1, EFCAB6, EFEMP1, EFHB, EFHD1, EFL1, EFNA1, EFNB2, EFNB3, EFR3B, EGR1, EIF4B, EIF4EBP1, ELAPOR2, ELFN1, ELK3, ELOVL6, EMC10, EMCN, EMID1, EMILIN1, EMP1, EMP2, EMP3, EMX2, EN1, ENC1, ENO3, ENPP4, ENPP5, ENTPD5, ENTPD8, EPAS1, EPB41L2, EPB41L3, EPG5, EPHA2, EPHA4, EPHB1, EPHB4, EPHX2, EPN3, EPOR, EPS8L1, EPS8L2, EPYC, ERAP1, ERAP2, ERBB3, ERBB4, EREG, ERICH5, ERMARD, ERMP1, ERO1B, ERP27, ERP29, ERP44, ESM1, ESPL1, ESPNL, ETAA1, ETNK2, ETS2, ETV1, ETV5, EVA1A, EVA1C, EXOC6, EXOSC4, EXPH5, EYA1, EZH2, F2R, F2RL1, F2RL2, F7, F8, FABP4, FADS1, FADS2, FAHD1, FAIM2, FAM107A, FAM110B, FAM117B, FAM124A, FAM149A, FAM162B, FAM169A, FAM174B, FAM180A, FAM20A, FAM221A, FAM234B, FAM241B, FAM43B, FAM89A, FANK1, FAR2, FAS, FAXC, FBLIM1, FBLN1, FBLN2, FBLN7, FBN1, FBN2, FBXL19, FBXL2, FBXL5, FBXO2, FBXO41, FBXO5, FCHO2, FCRLA, FCRLB, FECH, FERMT2, FGD1, FGD4, FGF13, FGF2, FGF5, FGF7, FGF9, FGFR4, FHDC1, FHL1, FHOD3, FIBCD1, FIBIN, FJX1, FKBP5, FKBP8, FKBP9, FLG, FLI1, FLNB, FLNC, FLRT2, FLT1, FLVCR2, FMC1, FMN2, FMNL1, FMNL3, FMOD, FN1, FNDC1, FNDC4, FOS, FOSB, FOSL1, FOXC1, FOXD1, FOXD4L1, FOXE1, FOXF1, FOXF2, FOXL2, FOXL2NB, FOXO1, FOXO3, FOXP2, FRAS1, FRK, FRMD3, FRMD5, FRMD6, FRY, FSD1, FST, FUCA1, FUS, FUT1, FXR1, FXYD7, FYCO1, FYN, FZD2, FZD3, FZD4, FZD5, FZD8, FZD9, G0S2, GAB1, GAB3, GABBR2, GAD1, GADD45A, GADD45B, GAL3ST3, GAL3ST4, GALNT12, GALNT14, GALNT15, GALNT18, GALNT3, GALNT5, GALNT6, GAREM1, GARIN5A, GARNL3, GAS1, GAS6, GAS7, GASK1A, GASK1B, GATA2, GATA6, GBE1, GBGT1, GBP2, GBP4, GBP5, GCG, GCH1, GCHFR, GCNT2, GDF5, GDF6, GDPD5, GFOD1, GGT1, GGT5, GHDC, GHR, GINS1, GIPC3, GJA1, GJA3, GJB5, GJD3, GK5, GLI1, GLI2, GLI4, GLIPR1, GLRB, GMDS, GNAI1, GNAZ, GNG2, GNG7, GOLT1A, GORAB, GPAT2, GPC2, GPC4, GPER1, GPLD1, GPR137C, GPR162, GPR68, GPRC5A, GPRC5B, GPSM2, GPT, GRAMD1B, GRB14, GREM1, GREM2, GRHL1, GRIA1, GRIA3, GRID1, GRIN2D, GRIP1, GRK3, GRK6, GRPR, GSAP, GSC, GSDMD, GSTM1, GSTM3, GSTM4, GSTM5, GSTO1, GTF2IRD1, GTSF1, GUCY1A2, GUCY1B1, GUK1, GULP1, GYG2, GYPC, H1-1, H1-10, H1-3, H1-4, H1-5, H2AC16, H2AC6, H2BC14, H2BC4, H2BC9, H3C13, H4C8, HAND2, HAPLN1, HAPLN3, HAS2, HASPIN, HAUS7, HCK, HDHD3, HECW2, HENMT1, HEPH, HERC3, HERC5, HES4, HEXA, HEXD, HEXIM2, HHEX, HHIPL1, HID1, HIP1R, HIPK2, HKDC1, HLA-B, HLA-C, HLA-DRB1, HLTF, HMGCS1, HMGN1, HMGN5, HNRNPA1, HNRNPA3, HNRNPF, HOMER2, HOXA1, HOXA11, HOXA13, HOXA4, HOXA5, HOXA6, HOXA9, HOXB13, HOXB2, HOXB3, HOXB4, HOXB5, HOXB6, HOXB7, HOXB9, HOXC10, HOXC11, HOXC13, HOXC5, HOXC6, HOXC8, HOXC9, HOXD3, HOXD4, HOXD8, HOXD9, HPSE, HR, HROB, HS3ST3A1, HS3ST3B1, HSF4, HSPA2, HSPB6, HSPB7, HTR2A, HTRA1, HTRA2, HUNK, HYAL1, HYCC1, ICA1L, ICAM1, ICAM2, ICAM5, ID1, ID2, ID4, IDI1, IFI44, IFI6, IFIT1, IFIT2, IFIT3, IFITM2, IFNE, IFT70B, IGF2BP1, IGFBP3, IGFBP4, IGFBP5, IHO1, IKZF2, IL10RB, IL11, IL12A, IL17RA, IL17RD, IL18, IL18BP, IL1A, IL1R1, IL20RB, IL21R, IL27RA, IL2RB, IL32, IL3RA, IL4R, IL6, IMPA2, INA, INAVA, INHBA, INHBB, INPP5J, INSC, INSYN1, INSYN2B, IP6K2, IP6K3, IQGAP3, IRAG1, IRF5, IRS1, IRS2, IRX1, IRX2, IRX3, IRX5, ISG15, ISG20, ISL1, ISL2, ISLR, ISYNA1, ITGA10, ITGA11, ITGA2, ITGA3, ITGA6, ITGA7, ITGA8, ITGAV, ITGB2, ITGB3BP, ITGB4, ITGB5, ITGBL1, ITIH5, ITM2A, ITM2C, ITPKB, ITPR1, ITPRIP, ITPRIPL2, IVL, IZUMO4, JAG1, JCAD, JDP2, JMJD6, JMJD7, JUN, JUNB, JUP, KCNAB1, KCNAB3, KCNC4, KCNJ15, KCNJ3, KCNJ6, KCNK1, KCNK2, KCNK6, KCNN2, KCNN4, KCNQ5, KCNS1, KCNS3, KCTD12, KCTD14, KCTD4, KDM1A, KDM5C, KHK, KIAA0040, KIAA1217, KIAA1549L, KIAA1958, KIF17, KIF1B, KIF20A, KIF22, KIF2C, KIF5A, KIFC2, KISS1, KITLG, KLC1, KLC3, KLF10, KLF2, KLF5, KLF6, KLF9, KLHDC9, KLHL25, KLHL3, KLHL30, KLHL35, KLHL5, KLK5, KLK7, KNDC1, KNSTRN, KPNA4, KRT16, KRT17, KRT18, KRT19, KRT7, KRT8, KRTAP16-1, KRTAP4-12, L1CAM, L2HGDH, L3HYPDH, L3MBTL1, LACTB, LACTB2, LAMA3, LAMA5, LAMC2, LAPTM4B, LARP6, LBH, LCE1F, LCE2A, LCMT2, LDHAL6B, LDLRAD4, LEF1, LFNG, LGALS9, LGALSL, LGI2, LGR4, LHFPL6, LHX9, LIMCH1, LIMS2, LIMS3, LIN7B, LINC02210-CRHR1, LIPA, LIPC, LIPE, LITAF, LLGL2, LMAN1, LMCD1, LMNB1, LMNTD2, LMOD1, LMTK3, LNP1, LNX1, LNX2, LOC728392, LOX, LOXL1, LOXL2, LOXL3, LOXL4, LPAR1, LPCAT3, LPXN, LRATD2, LRCH2, LRCH4, LRIG3, LRP4, LRP5, LRRC15, LRRC17, LRRC2, LRRC24, LRRC32, LRRC37B, LRRC4, LRRC71, LRRIQ3, LRRK1, LRRN4CL, LSAMP, LTB4R2, LTBP1, LTBP2, LTBP4, LURAP1L, LXN, LY6G6C, LY6K, LY75, LYN, LYNX1, LYPD6B, LZTS1, MAB21L1, MAD2L1, MAFB, MAGED4, MAGED4B, MALL, MAMDC4, MAMLD1, MAMSTR, MAOA, MAP1B, MAP2, MAP2K6, MAP3K5, MAP3K7, MAP3K7CL, MAP3K9, MAP6, MAP7, MAP9, MAPK11, MAPK12, MAPK13, MAPK8IP1, MAPKAPK3, MARCHF4, MARCHF9, MARCKSL1, MARK1, MASP1, MATCAP1, MATN2, MBD6, MBOAT2, MBTD1, MC4R, MCF2L2, MCFD2, MDGA1, MDH1, ME2, MED10, MED28, MEDAG, MEGF6, MEIS1, MELK, MELTF, MEST, METTL24, METTL27, MEX3A, MFAP3L, MFAP4, MFAP5, MFSD1, MFSD6, MGARP, MGAT5, MGRN1, MIA2, MICOS13, MIDEAS, MILR1, MITF, MKI67, MKNK2, MKRN3, MKX, MLLT3, MLXIPL, MME, MMP1, MMP12, MMP15, MMP2, MMP24, MMP25, MN1, MOB1B, MOB3A, MOCS1, MOK, MON1A, MOXD1, MPC2, MPP4, MR1, MRAS, MRGPRF, MRPL34, MRTFB, MSC, MST1R, MSTN, MSX1, MSX2, MT1E, MT1F, MT1G, MT1H, MT1M, MT1X, MTCL2, MTFP1, MTHFD2, MTMR1, MTURN, MUC1, MX1, MXD3, MYADM, MYBL1, MYBL2, MYCL, MYEF2, MYH10, MYH2, MYL3, MYL5, MYL9, MYLK, MYLK4, MYO1C, MYO1E, MYO1F, MYO5C, MYO7A, MYO7B, MYOCD, MYPN, MYZAP, MZT2B, N4BP2L1, NAAA, NACA, NACAD, NALF1, NANOG, NANOS1, NAP1L3, NAT14, NAV2, NAV3, NBEAL2, NBPF3, NCALD, NCAM1, NCAPD2, NCEH1, NCOA2, NDC80, NDNF, NDRG4, NDUFAF4, NDUFAF8, NDUFV2, NDUFV3, NECTIN3, NEDD4L, NEFH, NEIL1, NEIL3, NEK11, NEK2, NES, NETO2, NEURL1B, NFE2, NFE2L3, NFIA, NFIB, NFYB, NGF, NGFR, NHEJ1, NHS, NHSL1, NHSL3, NIBAN1, NID1, NID2, NINJ2, NINL, NIPA1, NIPAL1, NIT2, NKX2-6, NLRP1, NLRP2, NME5, NMNAT2, NOM1, NONO, NOS1AP, NOTCH1, NOTCH3, NOVA1, NOVA2, NOXA1, NPAS1, NPM3, NPTX2, NR1H3, NR2F2, NR3C1, NR4A1, NR4A3, NRG1, NRIP1, NRN1, NRP2, NRXN2, NT5DC2, NT5E, NTF3, NTM, NTN1, NTN4, NTNG1, NUAK2, NUDT1, NUMA1, NUMBL, NUP205, NUP210, NUSAP1, NXF3, NXPH3, NXT2, NYAP1, NYNRIN, OAS1, OAS2, OBSCN, OCIAD2, OCRL, ODAD2, OLFM1, OLFML2A, OLFML2B, OLFML3, OLR1, OPCML, OPN3, OR2A1, OR2AE1, OR3A1, OR3A3, OR5B21, OSBP2, OSBPL10, OSBPL1A, OSBPL5, OSBPL6, OSBPL8, OSBPL9, OSGIN1, OSMR, OSR2, OST4, OTUD3, OTULINL, OXCT2, OXR1, OXTR, P2RX4, P2RX5, P2RX6, P2RX7, P3H2, P3H3, PABIR1, PABPC1L, PACC1, PACSIN1, PACSIN3, PAFAH1B3, PALD1, PALLD, PALM, PALM3, PALMD, PAMR1, PANX1, PAPPA2, PAPSS2, PAQR5, PAQR6, PARD6B, PARD6G, PARP1, PARP10, PARP9, PARVB, PATZ1, PAX3, PBX3, PCDH10, PCDH7, PCDHB14, PCDHB2, PCDHB3, PCDHGA11, PCDHGB2, PCDHGB7, PCDHGC3, PCED1A, PCLAF, PCNX1, PCOLCE, PCOLCE2, PCSK4, PCSK6, PDCD1LG2, PDE3A, PDE3B, PDE5A, PDGFA, PDGFD, PDGFRB, PDGFRL, PDHB, PDIA4, PDK3, PDK4, PDLIM4, PDXK, PDZD7, PEAR1, PEG10, PELI1, PELI2, PERP, PEX1, PFKFB3, PGM5, PHACTR3, PHETA2, PHF10, PHF19, PHGDH, PHLDA1, PI16, PIANP, PID1, PIEZO2, PIGV, PIK3C2B, PIK3IP1, PIK3R2, PIM1, PIM3, PINLYP, PIR, PITPNC1, PITPNM3, PITX1, PITX2, PIWIL2, PJA1, PKDCC, PKIA, PKN3, PLA2G4B, PLA2G5, PLA2G6, PLAAT4, PLAC8, PLAC9, PLAT, PLCB1, PLCE1, PLCG2, PLCL1, PLCXD1, PLD6, PLEKHA2, PLEKHA6, PLEKHA7, PLK3, PLPP3, PLPPR3, PLPPR4, PLS1, PLXDC2, PLXNA2, PLXNA4, PLXNB1, PM20D2, PMEL, PMEPA1, PNKD, PNMA2, PNP, PNPLA3, PNPO, PODN, PODXL, PODXL2, POLD1, POLQ, POLR2J3, PON2, POPDC1, POPDC3, PORCN, POSTN, POU2F1, POU6F1, PPARG, PPARGC1A, PPFIA3, PPFIBP1, PPFIBP2, PPIA, PPIF, PPL, PPM1H, PPM1N, PPP1CC, PPP1R13L, PPP1R14C, PPP1R3C, PPP1R3G, PPP2CA, PPT1, PQBP1, PRAP1, PRC1, PRDM1, PRDM2, PRELID2, PREX1, PRICKLE4, PRKAA2, PRMT6, PROSER1, PROSER3, PRPH2, PRPS1, PRR16, PRR22, PRRT2, PRRX2, PRSS12, PRSS3, PRSS35, PRTFDC1, PRTG, PRXL2B, PSAT1, PSG2, PSG3, PSG5, PSIP1, PSMA5, PSMB8, PSMD5, PSRC1, PSTK, PSTPIP1, PTCHD4, PTGER3, PTGES, PTGIS, PTGR3, PTGS1, PTGS2, PTK2B, PTK7, PTMA, PTN, PTPN13, PTPN22, PTPN3, PTPN6, PTPRH, PTPRN, PTPRQ, PTPRU, PTRH1, PTTG1, PTX3, PURG, PVR, PVRIG, PXYLP1, PYCARD, PYCR1, PYGO2, PYROXD1, PYROXD2, QPCT, QPRT, RAB11FIP1, RAB15, RAB26, RAB36, RAB38, RAB39B, RABGAP1, RAC2, RAC3, RADX, RAET1E, RAET1G, RAET1L, RAI14, RAMP1, RAP1GAP2, RAPH1, RARA, RARB, RARRES1, RASA4, RASD2, RASGRP1, RASIP1, RASL10B, RASL11A, RASL11B, RASSF4, RASSF9, RBM14, RBM47, RBMS3, RCL1, RCOR2, RDH10, RDH5, REEP4, RELB, RELN, RELT, REPIN1, RERGL, RFC5, RFTN1, RFTN2, RFX8, RGL3, RGMA, RGMB, RGN, RGS10, RGS17, RGS2, RGS20, RGS4, RGS5, RGS9, RHBDF2, RHBDL2, RHOB, RHOBTB3, RHOF, RHOJ, RHPN2, RIMS1, RIMS3, RIN3, RIPOR2, RIPOR3, RMND5A, RND1, RNF112, RNF14, RNF144B, RNF150, RNF180, RNF207, RNF208, RNF212, ROBO2, ROR1, ROR2, RPL22L1, RPL24, RPL26, RPL39, RPL8, RPS19, RPS27L, RPS29, RPS3, RPS3A, RPS4Y1, RPS6, RPS6KA6, RPS6KL1, RRAD, RRAGB, RRAGC, RRAGD, RRAS2, RRM2, RSL24D1, RSPO3, RSPO4, RSPRY1, RTKN2, RTN4IP1, RTN4R, S100A16, S100A3, S1PR1, S1PR3, SAA1, SACK1G, SALL1, SAMD11, SAMD12, SAMD14, SAMD5, SAMD9, SAMD9L, SAP25, SAPCD2, SARDH, SART1, SAT2, SATB1, SATB2, SBSN, SBSPON, SC5D, SCAI, SCARB1, SCFD2, SCG5, SCIN, SCN4A, SCN5A, SCN9A, SCRG1, SCRIB, SDC1, SEC11A, SEC14L4, SEC14L5, SECISBP2, SECTM1, SEL1L3, SELENBP1, SELPLG, SEMA3A, SEMA3B, SEMA3C, SEMA3D, SEMA3E, SEMA3G, SEMA4B, SEMA4D, SEMA4G, SEMA6B, SEMA7A, SERHL2, SERP2, SERPINA3, SERPINA5, SERPINB10, SERPINB2, SERPINB9, SERPINE1, SERPINE2, SERPING1, SERPINH1, SERTAD1, SERTAD2, SESN3, SEZ6L2, SF1, SFRP4, SFXN2, SGCA, SGCD, SGCG, SGIP1, SGTB, SH2D3A, SH3BGR, SH3BP5L, SH3D19, SH3GL1, SH3GL2, SH3GLB2, SH3RF1, SH3RF3, SH3TC1, SHANK2, SHBG, SHC3, SHE, SHISAL1, SHMT1, SHOX, SHROOM2, SHROOM4, SHTN1, SIM1, SINHCAF, SIPA1, SIPA1L2, SIRPA, SIRPB1, SIX1, SIX2, SIX4, SIX5, SKAP2, SKIC2, SKP2, SLC12A7, SLC13A4, SLC14A2, SLC16A14, SLC16A2, SLC17A7, SLC19A1, SLC1A1, SLC1A3, SLC20A1, SLC22A1, SLC22A23, SLC22A31, SLC22A4, SLC22A5, SLC25A29, SLC25A42, SLC26A6, SLC27A1, SLC29A1, SLC29A4, SLC2A1, SLC2A12, SLC2A13, SLC34A3, SLC35E4, SLC35F2, SLC35F3, SLC38A11, SLC38A4, SLC38A5, SLC38A7, SLC43A1, SLC44A1, SLC47A1, SLC4A3, SLC4A4, SLC4A8, SLC5A12, SLC5A3, SLC6A17, SLC6A6, SLC6A8, SLC7A2, SLC7A4, SLC7A5, SLC7A8, SLC8A2, SLC8B1, SLC9A7, SLFN5, SLX4IP, SMAD3, SMAD4, SMAD6, SMAD7, SMAD9, SMARCD3, SMCO4, SMIM10, SMIM10L2B, SMIM29, SMIM3, SMN2, SMO, SMPDL3B, SMURF2, SNAI1, SNAI2, SNED1, SNRPN, SNX32, SOBP, SOCS2, SOCS3, SOD3, SORCS2, SORL1, SORT1, SOS2, SOWAHC, SOWAHD, SOX11, SOX12, SOX13, SOX8, SOX9, SP1, SP110, SPART, SPATA13, SPATA18, SPATA22, SPATA6, SPDL1, SPECC1, SPEG, SPESP1, SPHK1, SPHKAP, SPINT1, SPMIP4, SPOCK1, SPOUT1, SPR, SPRY2, SPSB2, SQLE, SQOR, SREBF1, SRGAP3, SRGN, SRPK3, SRY, SSBP4, SST, SSTR1, ST3GAL3, ST3GAL5, ST6GAL1, ST6GALNAC5, ST7L, STARD5, STARD9, STAT3, STC1, STC2, STEAP1, STEAP2, STEAP3, STK26, STK32B, STK33, STMN2, STX4, STXBP2, STXBP6, STYK1, SUGCT, SULF1, SULF2, SULT2B1, SUSD2, SUSD3, SUSD5, SV2A, SWAP70, SYBU, SYN3, SYNDIG1, SYNE3, SYNGR1, SYNGR2, SYNGR3, SYNM, SYNPO2, SYPL2, SYT16, SYTL3, SYTL4, SYTL5, SZT2, TAC3, TACSTD2, TADA1, TAF1C, TAFA2, TAFA5, TAGLN, TAMALIN, TANK, TAOK3, TARBP2, TAS1R3, TAS2R43, TBC1D1, TBC1D2, TBC1D2B, TBC1D31, TBC1D3C, TBC1D8, TBX1, TBX15, TBX2, TBX3, TBX4, TBX5, TCEA3, TCEAL1, TCF21, TCF4, TCIM, TCTA, TDRD1, TDRP, TEAD1, TEAD3, TEAD4, TEK, TEKTIP1, TENM2, TENM4, TENT5C, TESK2, TET1, TET3, TFAP2A, TFAP2E, TFAP4, TFB1M, TFEB, TFPI2, TFRC, TGFA, TGFB1I1, TGFBI, TGFBR2, TGIF2, TGM2, THBD, THRB, THSD1, THSD4, THSD7A, THSD7B, THY1, THYN1, TIAM1, TIFA, TIMELESS, TIMP1, TIMP4, TINAGL1, TIPE3, TJP2, TK1, TKT, TLCD3A, TLDC2, TLE3, TLE4, TLL1, TLL2, TLR1, TM2D3, TM4SF1, TM7SF2, TMC6, TMEM132A, TMEM139, TMEM150C, TMEM154, TMEM161A, TMEM178B, TMEM184A, TMEM223, TMEM25, TMEM40, TMEM52B, TMEM63C, TMEM80, TMEM87B, TMOD1, TMOD2, TMSB15B, TMTC2, TNFAIP8, TNFRSF10A, TNFRSF10D, TNFRSF12A, TNFRSF18, TNFRSF19, TNFRSF1A, TNFRSF1B, TNFRSF21, TNFRSF9, TNFSF9, TNIP1, TNIP3, TNNC1, TNNT1, TNS2, TNS3, TNXB, TOE1, TOLLIP, TOM1, TOP2A, TOP2B, TOP6BL, TOX, TP53I11, TPD52, TPD52L1, TPI1, TPM1, TPP1, TPPP, TPST2, TRAF5, TRAK1, TRAM1, TRAPPC11, TREM1, TRERF1, TREX1, TRHDE, TRIB2, TRIM14, TRIM16, TRIM46, TRIM55, TRIM59, TRIM61, TRIM8, TRMT10B, TRMT11, TRMT9B, TRNP1, TRO, TROAP, TRPA1, TRPC1, TRPC4, TRPC6, TSEN2, TSHZ1, TSHZ2, TSHZ3, TSPAN11, TSPAN15, TSPAN18, TSPAN2, TSPAN5, TSPAN7, TSPAN9, TSPOAP1, TSPYL6, TST, TSTD1, TTC23, TTC38, TTC39C, TTYH2, TTYH3, TUBB2B, TUBB3, TUBB4A, TUSC3, TUT7, TXNDC17, TYW1B, UACA, UAP1, UBA7, UBL3, UBL4B, UBXN2B, UCHL1, UCP2, UFM1, UGGT2, UHRF1, ULBP1, UNC5CL, UPK1B, UPK3BL1, USP1, USP12, USP17L2, USP2, USP43, USP53, USP6NL, UTP25, UTRN, UTS2B, VAMP1, VASH1, VAT1, VAV2, VAX2, VCAN, VCF1, VCPIP1, VDR, VEGFC, VEPH1, VIM, VIPR1, VIT, VNN1, VNN2, VPS13D, VSIG10, VSIG8, VSTM4, VWA5A, WASF3, WASHC2C, WBP1L, WDFY2, WDR17, WDR24, WDR37, WDR90, WEE1, WFDC1, WFS1, WLS, WNT2, WNT2B, WNT5A, WRAP73, WSCD1, WWOX, XG, XKR6, XKR9, XRRA1, XXYLT1, YEATS4, YPEL1, YPEL2, ZBTB7A, ZC3H4, ZCCHC18, ZCWPW2, ZDHHC2, ZDHHC5, ZEB2, ZFAND2A, ZFAND2B, ZFHX2, ZFP36, ZFP41, ZFP92, ZFPM2, ZIC1, ZMYND15, ZNF124, ZNF177, ZNF185, ZNF208, ZNF215, ZNF275, ZNF283, ZNF300, ZNF331, ZNF334, ZNF385A, ZNF385D, ZNF395, ZNF431, ZNF462, ZNF474, ZNF492, ZNF496, ZNF503, ZNF506, ZNF512B, ZNF521, ZNF529, ZNF532, ZNF536, ZNF608, ZNF627, ZNF708, ZNF732, ZNF74, ZNF761, ZNF784, ZNF793, ZNF804A, ZNF853, ZNF860, ZNFX1, ZYG11A
